Source: Rummagene, which extracts columns of genes from supplementary tables. Genes are given as human symbols even where the study used another organism, and not in the table's order.

Genes (6): CCL2, ENO2, GFAP, IL6, MBP, MMP9
Column: pharmaceuticals-14-00321.nxml--Biomarker
Caption: are intimately involved in ischemic stroke and, therefore, can be used as potential biomarkers (**Table 1**)  Investigation of reported ischemic stroke BiomarkersS100βGFAPMBPNSEFibronectinD-dimervWFMMP9MCP1IL-6UCH-L1

Paper: PMC8065883
